Paper: PMC5597620
Gene lists read by software from the paper's tables and supplementary files (Rummagene). Names were converted to human gene symbols, whatever the organism studied; row order is not kept.

Column: 41598_2017_11574_MOESM3_ESM.xls-Hour3_10uMvs0uM-Unnamed_7
Caption: TSS were up-regulated, 6 of which are involved in neuronal projection development (Supplementary Table **S2**)  Table S2
Genes (142): A2M, ADAM9, ADAMTS3, AGT, AJUBA, ALDOC, ANGPT1, ANGPTL2, ANK2, ANKS3, ANTXR2, ANXA1, AQP4, ARB2A, ARHGAP29, B2M, BAIAP2, BBOX1, BTBD3, C1QL1, C4B, C5AR1, CA14, CA2, CAV1, CCL2, CCSER2, CD44, CELSR1, CFAP126, CFI, CIMAP3, CLIC1, CMTM3, CNTN1, COL1A1, COL3A1, COL6A3, CRYAB, CSRP2, CXCR4, DCAF4, DKK1, DRC9, EFHD1, EFNA1, ELN, EMP1, EMP3, FOXJ1, FRMD3, GALNT17, GDF10, GFAP, GJA1, GPX8, HERC1, HLA-B, HLA-C, HSP90AB1, IFIT3, IFITM2, IFITM3, IGFBP2, ITGB4, KDR, KLHL23, LIF, LIX1, LMO2, LOXL2, MAP1B, MCUB, MFAP4, MID1, MT-ND1, MT2A, MTMR11, MXRA8, MYO10, NCAM1, NFATC2, NFIX, NOVA1, NRXN3, PCBD2, PDE4B, PDIA5, PDPN, PGPEP1, PI15, PIRT, PLAT, PLD5, PLEKHA4, PLS3, PPP1R10, PPP2R2B, PSMD4, PTN, PXDNL, RANBP3L, RCAN1, RFTN1, RGS12, RGS6, RIN1, RNF220, RPF1, RPS27L, RWDD2B, S100A11, SAP30BP, SCRG1, SEC14L2, SEMA7A, SERPING1, SHOX2, SLC1A3, SLC34A2, SLC47A2, SLN, SMOC1, SOCS3, SPARC, SPARCL1, SPON2, STOML3, SULF2, SULT1C4, TGFB3, TMEM63A, TNC, TNFRSF19, TRIM21, TTC7A, TUBA1C, UACA, VCF2, VMP1, WARS1, ZBTB18

Column: 41598_2017_11574_MOESM3_ESM.xls-Hour3_10uMvs3uM-Unnamed_7
Caption: TSS were up-regulated, 6 of which are involved in neuronal projection development (Supplementary Table **S2**)  Table S2
Genes (95): A2M, ACTG2, ADAM9, ADAMTSL1, AGT, AHNAK2, ALPK2, ANK2, ANXA1, ARB2A, ARHGAP29, B2M, BCHE, BCL9, C4B, CA2, CAV1, CCL2, CD44, CFI, COL12A1, COL1A1, COL6A3, CPA4, DRC9, DST, ELK3, ELN, EMP1, FN1, GDF10, GFAP, GJA1, GRIA1, IGFL3, ITGB4, KDR, LIF, LIX1, LMO2, LOXL2, MAMDC2, MAP1B, MFAP4, MID1, MMP2, MPV17L2, MYL9, MYO10, NFATC2, NNMT, NRCAM, PCGF5, PDE4B, PDPN, PGPEP1, PI15, PLAT, PLS3, POSTN, PRICKLE2, PTGFRN, PXDNL, RANBP3L, RCAN1, RFTN1, RGS12, RGS6, RWDD2B, S100A11, SAP30BP, SCRG1, SEMA3A, SERPINE1, SLC1A3, SLC34A2, SLC47A2, SLN, SMOC1, SORBS2, SRPX2, STOML3, SULF1, SYTL2, TENM2, TGFBI, TMEFF2, TNC, TUBA1C, TXNRD1, UACA, VMP1, WARS1, XPR1, ZBTB18

Column: 41598_2017_11574_MOESM3_ESM.xls-Hour3_10uMvs0uMand3uM-Unnamed_7
Caption: TSS were up-regulated, 6 of which are involved in neuronal projection development (Supplementary Table **S2**)  Table S2
Genes (60): A2M, ADAM9, AGT, ANK2, ANXA1, ARB2A, ARHGAP29, B2M, C4B, CA2, CAV1, CCL2, CD44, CFI, COL1A1, COL6A3, DRC9, ELN, EMP1, GDF10, GFAP, GJA1, ITGB4, KDR, LIF, LIX1, LMO2, LOXL2, MAP1B, MFAP4, MID1, MYO10, NFATC2, PDE4B, PDPN, PGPEP1, PI15, PLAT, PLS3, PXDNL, RANBP3L, RCAN1, RFTN1, RGS12, RGS6, RWDD2B, S100A11, SAP30BP, SCRG1, SLC1A3, SLC34A2, SLC47A2, SLN, STOML3, TNC, TUBA1C, UACA, VMP1, WARS1, ZBTB18

Column: 41598_2017_11574_MOESM2_ESM.xls-0uM_hr3vsHr0-Unnamed_7
Caption: number of down-regulated genes decreased after 3 ﻿h﻿ and 9 h (Fig. 2a, Table **S1**)  Table S1
Genes (11): DUSP5, FOSB, HMGB2, KDM6B, LRRC8D, MAFF, NFATC2, PDE10A, SPRY2, TNFRSF12A, ZIC1

Column: 41598_2017_11574_MOESM2_ESM.xls-3uM_hr1vsHr0-Unnamed_7
Caption: number of down-regulated genes decreased after 3 ﻿h﻿ and 9 h (Fig. 2a, Table **S1**)  Table S1
Genes (40): ACD, ADNP, ASPNAT, CADM2, CST3, CTXN1, DUSP6, EGR1, FOS, FOSB, GNAS, GPAA1, H1-10, HDAC5, HDHD3, HSF1, HYAL2, IER2, KCTD13, MAGED4B, MGAT4B, MICALL1, NPDC1, PCED1A, PDE10A, PHF1, PHLDA1, PTMS, QSER1, RHOV, SBNO2, SHISA4, SIGMAR1, SLC52A2, SLC6A8, SSBP4, TMEM109, TRAF2, ZFP36, ZNF444

Column: 41598_2017_11574_MOESM2_ESM.xls-3uM_hr3vsHr0-Unnamed_7
Caption: number of down-regulated genes decreased after 3 ﻿h﻿ and 9 h (Fig. 2a, Table **S1**)  Table S1
Genes (21): ADNP, AKIRIN2, ASPNAT, BRD3OS, DEDD2, DUSP5, FOSB, HDAC5, HMGB2, KDM6B, MXD3, NFATC2, PCGF1, PDE10A, PHF1, SSBP4, TAF4, UNCX, VGF, ZIC1, ZNF331

Column: 41598_2017_11574_MOESM2_ESM.xls-3uM_hr9vsHr0-Unnamed_7
Caption: number of down-regulated genes decreased after 3 ﻿h﻿ and 9 h (Fig. 2a, Table **S1**)  Table S1
Genes (5): EFNA1, EMP1, PDE10A, RIN1, VGF

Column: 41598_2017_11574_MOESM2_ESM.xls-10uMhr1vsHr0-Unnamed_7
Caption: number of down-regulated genes decreased after 3 ﻿h﻿ and 9 h (Fig. 2a, Table **S1**)  Table S1
Genes (16): CCN1, CXCL3, DUSP5, DUSP6, EGR1, EGR2, EGR3, FOS, FOSB, GADD45B, IER2, JUNB, NPAS4, NR4A1, PDE10A, ZFP36

Column: 41598_2017_11574_MOESM2_ESM.xls-10uM_hr3vsHr0-Unnamed_7
Caption: number of down-regulated genes decreased after 3 ﻿h﻿ and 9 h (Fig. 2a, Table **S1**)  Table S1
Genes (58): AGT, AJUBA, ANXA11, BAZ2A, C1QL1, CDIN1, CKS2, CNGB1, COL4A1, CTDSP2, DUSP5, EFCC1, EFNA1, EFNA4, FOSB, FOXJ1, HMGB2, HTRA1, IKBIP, ITGB4, KCNJ10, LRRC8D, MCUB, MXD3, MXRA8, NFATC2, NFIX, NOL4L, NPTX2, NR4A1, NTN1, OLFML2A, ORAI3, PDE10A, PDIA5, PON2, PRR5L, PTGFRN, RBPMS, RGS3, RRAS, S100A16, SEMA4B, SEMA5B, SHISA4, SHISA5, SLC2A10, SLC47A2, SNAP25, SOCS3, SOX2, TNS3, TTC7A, VGF, WWTR1, ZNF10, ZNF331, ZNF57
